Source: Rummagene, which extracts columns of genes from supplementary tables. Genes are given as human symbols even where the study used another organism, and not in the table's order.

Genes (5): CD22, TNFRSF8, TNFRSF17, CD33, TACSTD2
Column: cancers-14-00911.nxml--Target_Antigen
Caption: Until now, nine ADCs have been approved by FDA (**Table 1**)  Panel of antibody-drug conjugates (ADCs) approved by the Food and Drug Administration (FDA) and the European Medicines Agency (EMA)CD30ErbB2CD22CD33CD79Nectin-4TROP2BCMA

Paper: PMC8870586
